Gene lists read by software from the paper's tables and supplementary files (Rummagene). Names were converted to human gene symbols, whatever the organism studied; row order is not kept.

Genes (32): RB1, AR, CCND1, NFE2L2, CDK6, NRAS, SMAD4, APC, MAPK1, CDKN2A, RET, KIT, PIK3CA, BRAF, STK11, MTOR, ARID1A, CCND2, BRCA2, AKT1, GNAS, TP53, FBXW7, ATM, CDK4, RAF1, NF1, PDGFRA, ESR1, KRAS, CTNNB1, PTEN
Column: oyac007_suppl_supplementary_tables.doc-0-Alterations
Caption: (8.53%), EGFR (7.66%), and KRAS (7.22%) were the most commonly altered genes (Fig. 1). **Supplemental Table S1**  Click here for additional data file

Paper: PMC8914479
